Gene lists read by software from the paper's tables and supplementary files (Rummagene). Names were converted to human gene symbols, whatever the organism studied; row order is not kept.

Genes (50): KCNJ11 KCNK4 KCNH7 KCNJ4 KCNMB4 KCNK7 KCNA2 KCNK9 KCNH1 KCNAB3 KCNQ4 KCNC3 KCNH6 KCNG3 KCNJ8 KCNMB3 KCNT1 KCNA3 KCNT2 KCNK3 KCNJ2 KCNQ1 KCNH4 KCNIP1 KCNK6 KCNIP4 KCNAB2 KCNH3 KCNQ3 KCNB1 KCNAB1 KCNJ9 KCNC1 KCNC4 KCNK12 KCNIP2 KCNJ3 KCNN3 KCNH2 KCNJ14 KCNK15 KCNQ2 KCNK1 KCNQ5 KCNH8 KCNMA1 KCND1 KCNS3 KCNG1 KCNIP3
Column: Table_2.XLSX-Supplementary_Table_S2-Unnamed_2; Table_2.XLSX-Supplementary_Table_S2-Unnamed_4
Caption: of SH-CLN1 transcriptomic profile, coding for either Calcium or Potassium channel subunits, are reported (|log**2**)  Click here for additional data file

Genes (17): CACNG2 CACNB3 CACNA1D CACNB2 CACNB1 CACNA2D3 CACNG5 CACNA2D2 CACNA2D1 CACNA1C CACNB4 CACNG7 CACNA1G CACNA1B CACNG4 CACNG1 CACNG8
Column: Table_1.XLSX-Supplementary_Table_S1-Unnamed_2; Table_1.XLSX-Supplementary_Table_S1-Unnamed_4
Caption: channels encoding genes expressed in mock and SH-CLN1 cell lines, see Supplementary Materials and **Supplementary Tables 1**  Click here for additional data file

Genes (13): KCNH6 KCNK1 KCNA3 KCNK3 KCNQ5 CACNA2D3 CACNG2 KCNK6 KCNH4 KCNB1 KCNJ2 CACNA2D2 KCNQ3
Column: fncel-14-569598.nxml--Gene
Caption: and Voltage-gated Potassium Channels (VGKC or Kv), which play relevant role in neuronal excitability (**Table 1**)  Differentially expressed genes (DEGs) of SH-CLN1 transcriptomic profile coding for subunits of voltage-gated calcium channels (VGCC) and voltage-gated potassium channels (VGKC)CACNA2D2CACNA2D3CACNG2KCNA3KCNB1KCNH4KCNH6KCNQ3KCNQ5KCNK1KCNK3KCNK6KCNJ2

Paper: PMC7772423
